Source: Rummagene, which extracts columns of genes from supplementary tables. Genes are given as human symbols even where the study used another organism, and not in the table's order.

Genes (5): AKT3, PIK3CA, AKT2, AKT1, GNAQ
Column: MGG3-7-na-s002.xlsx-clinical_info-Genes_involved
Caption: in the study, resulting in a case series of 80 individuals (Supporting information Table **S1**)  Click here for additional data file

Genes (6): AKT1, AKT3, AKT2, GNAQ, PIK3CA, CDKN1C
Column: MGG3-7-na-s003.xlsx-variants-Gene
Caption: (see below). The variants identified in these patients are listed in Supporting information Table **S4**  Click here for additional data file

Genes (8): AKT1, AKT2, CDKN1C, PIK3R2, MTOR, AKT3, GNAQ, PIK3CA
Column: MGG3-7-na-s001.docx-0-Gene; MGG3-7-na-s001.docx-1-Gene
Caption: had been reported by the time of panel design in 2013 (Supporting information Table **S2**)  Click here for additional data file

Paper: PMC6418364
